Paper: PMC12510078
Gene lists read by software from the paper's tables and supplementary files (Rummagene). Names were converted to human gene symbols, whatever the organism studied; row order is not kept.

Column: mmc1.docx-0-Unnamed_0
Genes (5): ACAN, COL2A1, GAPDH, MMP13, SOX9
